Gene lists read by software from the paper's tables and supplementary files (Rummagene). Names were converted to human gene symbols, whatever the organism studied; row order is not kept.

Genes (188): ACADL, ADK, AFG2A, AGT, AGXT2, AKR1D1, ALOX5AP, ALPK3, ANAPC4, ARHGEF5, ARL4D, ASAH1, AURKAIP1, B4GALT1, C14orf132, C18orf21, C18orf54, C6orf132, CA4, CARHSP1, CASP7, CCDC59, CCDC83, CCN4, CD63, CDH17, CHLSN, CMSS1, CNPY1, COA5, COQ9, COX6C, CSF1R, CTRL, CXCR3, CXorf38, CYB5R2, CYP20A1, CYP7B1, DAZAP2, DCLRE1A, DDIT4, DHX57, DRAM2, DRC1, DSN1, DTX3L, DZIP1, E2F7, EFHB, ELAC2, EMP1, ERCC5, ERGIC3, ETAA1, F10, F13B, FFAR4, FGB, FRG1, FRMD4B, GAB3, GALE, GAP43, GC, GFRA3, GGTLC2, GLIPR2, GPR158, GPR183, GPR87, GRB7, GYG2, HABP2, HHIPL1, IFNGR1, IGSF5, IL1R2, INTS14, IRAG1, IRAK2, IRF3, ITGB2, KANSL1L, KCTD19, KDM8, KTN1, LCP2, LDLR, LIFR, LMBR1L, LMTK3, LNPEP, LPAR2, LRRC27, LRRFIP1, LYPD3, M6PR, MAL, MAN2C1, MAP7D1, MDH1B, MEIOB, MGP, MRM1, MRPL28, MRPL37, MRPS15, MRPS23, MRPS31, MTMR10, MTRFR, MXD3, NAIP, NASP, NCOA7, NDUFA7, NDUFAF2, NDUFAF7, NDUFB5, NGLY1, NIBAN1, NOL8, NOPCHAP1, NSRP1, OPN5, PAPLN, PASK, PCP4L1, PERM1, PFDN1, PLXDC1, PNLDC1, POGLUT2, POSTN, PRMT7, PRPF39, PTPRCAP, PTPRR, PTTG2, QSOX2, QTRT1, RAMAC, RASAL3, RASGRP1, RBM43, RFC1, RHBDD1, RIGI, RNASEH1, RPS19BP1, RUSC1, S100A11, SERAC1, SFXN4, SHC4, SHFL, SHROOM2, SIK2, SLC37A3, SLC46A3, SLC67A1, SLX4, SMPDL3B, SPRTN, SRM, SSH1, STK31, SWI5, TAGAP, TFB2M, TIRAP, TKFC, TMEM107, TMEM255A, TMEM38B, TMEM40, TMPRSS2, TMTC4, TRMT10C, TXNDC16, UPB1, VWC2L, YARS2, ZBTB21, ZNF219, ZNF277, ZNF804B
Column: NIHMS1531921-supplement-Table_S10.xlsx-Sheet1-Human_ortholog
Caption: S9. Our analysis revealed 201 genes with signatures of positive selection in Komodo dragons (**Table S10**)

Paper: PMC6668926
